Gene lists read by software from the paper's tables and supplementary files (Rummagene). Names were converted to human gene symbols, whatever the organism studied; row order is not kept.

Genes (70): ALPK2 ANKRD6 ATP6V1G1 ATXN1L BLK BLNK BTG2 CAMK1D CARD19 CCR6 CD44 CD5 CD83 CDC123 CEACAM21 CEP250 COQ2 CREG1 CTR9 CXCR4 DGKD DISP1 DTX4 ECHDC3 EFHB ELK3 ENPP6 FAM111A FAM177B FBRSL1 ICOSLG IFNAR1 IFNAR2 IFNGR2 IL22RA2 IRAG1 IRF1 JARID2 LY9 MALT1 MAP3K1 MND1 MPEG1 MYO7B PCGF5 PIP5K1B PLAC8 RCSD1 RESF1 RRAGD RSPH14 SETD9 SLAMF7 SLC39A10 SLC7A6OS SP140 SYK TCL1A TCL1B TMEM131L TMEM268 TNFAIP8 TNFRSF8 TUBD1 UBE2J1 USP3 USP6NL VCPKMT ZBTB16 ZNF217
Column: 41467_2019_8679_MOESM9_ESM.xlsx-Supp_Data_6_-_Genes_in_SuperEn-Supplementary_Data_6_Coding_genes_close_to_superenhancers_in_NB_and_GC_cells
Caption: that the protein-coding genes closer to eRNAs were the most highly expressed genes (Fig. **6**)  Supplementary Data 6

Genes (46): ADGRE5 ATF7IP BCAS1 CCDC167 CD180 CD69 CHIT1 CLIC4 CXCR4 CXCR5 DAD1 FAM76B FNBP1 GLDC GPCPD1 GPR107 IKZF1 IQGAP3 IRF8 LY9 MYO1D N4BP2 NCOA3 NEK6 PCGF5 PRPS1 RFX1 RHOH RUNX3 SASH3 SHISA8 SHLD1 SLAMF7 SPMIP7 SUSD1 SYF2 SYPL1 TFEB TGFBR2 TRIM69 TSC22D3 UCP3 VPREB1 WNK1 XPNPEP2 ZFP36L2
Column: 41467_2019_8679_MOESM9_ESM.xlsx-Supp_Data_6_-_Genes_in_SuperEn-Unnamed_1
Caption: that the protein-coding genes closer to eRNAs were the most highly expressed genes (Fig. **6**)  Supplementary Data 6

Genes (54): AKAP5 ATF7IP AZIN1 BCL6 BET1 BICRAL CA8 CHRAC1 COL1A2 CXCR4 DARS1 EIF4E3 HDAC7 HMGN1 IKZF1 IKZF2 KCNK12 KLF6 KLHL24 KLHL6 LIN9 LRRC32 MAST4 MS4A1 MS4A13 MSH6 MYRFL NCOA7 PARP1 PAX5 PDGFD PELI1 PRDX6 RCOR1 RGS1 RGS8 RMI2 SF3B5 SLC1A4 SOWAHD SPMIP7 SPNS3 STX11 TESPA1 TFRC TMED8 TMEM131 TOMM20 TRAF3 UBE2G1 VDR VPREB1 VPS54 ZNF608
Column: 41467_2019_8679_MOESM9_ESM.xlsx-Supp_Data_6_-_Genes_in_SuperEn-Unnamed_2
Caption: that the protein-coding genes closer to eRNAs were the most highly expressed genes (Fig. **6**)  Supplementary Data 6

Paper: PMC6379396
